Paper: PMC11438719 (part 2 of 2)
Gene lists read by software from the paper's tables and supplementary files (Rummagene). Names were converted to human gene symbols, whatever the organism studied; row order is not kept.

Column: 43032_2024_1653_MOESM4_ESM.xlsx-dNKall6orig_fdr01-dNK1_1; 43032_2024_1653_MOESM4_ESM.xlsx-dNKall6orig_fdr01_FC_rank-dNK1_1
Genes (361): ACOXL, ACP5, ACY3, ADAM8, AHNAK, AK1, AKAP5, AKNA, ALG13, ALOX5AP, ANXA1, AOAH, APBA2, APOBEC3C, APOBR, APOC1, ARG2, ARHGEF1, ARL4A, ARRDC3, ASPH, ATAD3B, ATG2A, ATM, ATP1B1, ATP1B3, B3GNT7, B4GALNT1, B4GALT1, BCO2, BGLAP, BIN1, BIRC3, BTG1, C12orf75, C16orf54, C1QC, C1orf162, C1orf56, CCL2, CCL3, CCL3L3, CCL4L2, CCL5, CCND2, CCNH, CD2, CD27, CD3D, CD44, CD48, CD52, CD55, CD59, CD69, CD7, CD8A, CDC42SE1, CDHR1, CDKN1A, CDKN1B, CEBPD, CENPF, CERCAM, CFD, CHD1, CHMP1B, CHST2, CITED2, CKS1B, CLIC3, CLU, CMIP, CNOT2, COTL1, COX6A2, COXFA4L3, CREM, CRIP1, CRTAM, CSF1, CTNNB1, CTSL, CTSW, CXCR4, CYP26A1, DAPK2, DCN, DMKN, DPF3, DRAXIN, DUSP1, DUSP2, DUSP4, DUT, EGLN3, EIF3B, EIF5A, ENTPD1, EPAS1, EPS8L2, FCRL6, FDXR, FKBP11, FLNA, FLT3LG, FN1, FOS, FOSB, FOSL2, FTL, GAPDH, GAPDHS, GBP1, GBP2, GBP4, GGA1, GIMAP7, GOLGA8A, GOLGB1, GOLIM4, GPR171, GPR65, GRK6, GRN, GSE1, GSTM2, GSTP1, GYPC, GZMA, GZMH, GZMM, H1-10, H2AZ2, HAVCR2, HECTD1, HELZ2, HERC1, HERPUD1, HES6, HEXIM1, HIC1, HLA-DRB5, HMGB2, HMGN2, HSP90AA1, HSPB1, ICAM1, ICAM2, ID3, IER5, IFI44L, IFITM1, IFITM10, IFITM3, IGF2R, IGFBP1, IGFBP2, IGFBP7, IL16, IL27RA, IL32, INTS6, IRF2BPL, IRF9, ISG15, ISG20, ITGA1, ITGA4, ITGAE, ITGAX, ITGB2, ITGB7, ITM2A, ITM2C, JADE1, KDM4B, KDM5B, KDM6B, KIR2DL1, KIR2DL3, KIR2DL4, KIR3DL1, KIR3DL2, KLF2, KLF6, KLRB1, KLRC2, KLRD1, KLRF1, KRT81, KSR1, LAMA4, LAYN, LCK, LEF1, LGALS1, LILRB1, LIM2, LUM, LYZ, MATK, MBD4, MDM2, METRNL, MIDEAS, MKI67, MLLT6, MS4A6A, MT1X, MT2A, MX1, MYADM, MYO1F, N4BP2L2, NCALD, NCOR2, NCR3, NEIL1, NFKB1, NFKBID, NINJ1, NR4A1, NR4A2, NR4A3, NUFIP2, OAS1, OFD1, OGT, OSM, OTULIN, OXNAD1, PABPC4, PAQR6, PBXIP1, PCLAF, PDE4B, PDLIM1, PHLDA1, PIK3CD, PIK3IP1, PIK3R1, PIK3R6, PIM2, PIM3, PLA2G6, PLAC8, PLCH2, PLK2, PLPP1, PLSCR1, POLR2A, POLR2B, PPP1R15A, PPP1R16A, PRDM1, PRF1, PRKD3, PRKX, PRSS57, PTGDR, PTGER4, PTMS, PTP4A1, PTPRE, R3HDM2, RAB37, RAB3GAP1, RALGAPA1, RAMP1, RANBP2, RASGEF1B, REL, RGCC, RGPD5, RGS1, RGS16, RGS2, RHOB, RNF166, RNF19A, RNPEPL1, RPRML, RSAD2, RUNX3, S100A10, S100A13, SAMD9, SATB1, SCX, SELENOM, SELENOP, SELL, SEMA4D, SERPINB9, SERTAD3, SLA, SLC15A4, SLC2A1, SLC35E1, SLC39A10, SLC7A6, SLFN13, SMC4, SMIM24, SNAP47, SNRNP200, SNRNP25, SOCS2, SOCS3, SORL1, SPINK2, SPP1, SPRY1, SPTSSB, SRGAP3, STAB1, STAT1, STAT3, STING1, STMN1, SYNGR1, TAGAP, TBC1D20, TC2N, TENT4B, TIAM1, TIMP1, TLE1, TMEM107, TNF, TNFAIP3, TNFAIP8, TNFRSF18, TNFRSF4, TNFSF14, TOX, TRAF5, TSC22D3, TUBA1A, TUBB, TXNIP, UBE2F, VSIR, WDFY2, WDR26, WDR74, XAF1, XCL1, XCL2, YPEL5, ZBP1, ZBTB38, ZBTB43, ZBTB7A, ZFHX3, ZFP36, ZFP36L2, ZMAT3, ZNF276, ZNF683

Column: 43032_2024_1653_MOESM4_ESM.xlsx-dNKall6orig_fdr01-dNK2_1; 43032_2024_1653_MOESM4_ESM.xlsx-dNKall6orig_fdr01_FC_rank-dNK2_1
Genes (377): ACOXL, ACY3, ADAM17, ADAM8, AHNAK, AIF1, AK1, AKNA, ALOX5AP, ANXA1, APBA2, APOBEC3C, APOBR, APOC1, APOE, AREG, ARG2, ARHGEF1, ARL4C, ARL6IP1, ASPH, ATAD2, ATAD3B, ATF3, ATG2A, ATP1B1, ATP1B3, AURKB, B3GNT7, B4GALNT1, B4GALT1, BCL2, BCO2, BIRC3, BIRC5, C12orf75, C16orf54, C1QA, C1QB, C1QC, C1orf162, C1orf56, CCL2, CCL3L3, CCL4L2, CCND2, CCNH, CD14, CD160, CD2, CD27, CD3D, CD44, CD48, CD59, CD7, CD74, CD83, CD8A, CDHR1, CDK1, CDKN1A, CDKN3, CEBPB, CEBPD, CEMIP2, CENPF, CENPM, CFD, CHD1, CHST2, CITED2, CKS1B, CKS2, CLIC3, CLU, CNOT2, CNOT6L, COTL1, COX6A2, COXFA4L3, CREM, CRTAM, CSF1, CST3, CTNNB1, CTSA, CTSB, CTSL, CTSW, CXCL8, CXCR4, CYBA, CYP26A1, DAPK2, DHRS3, DMKN, DNMT1, DTHD1, DUSP1, DUT, DZIP3, EGLN3, EIF3B, EIF5A, ENTPD1, EPAS1, FCGR3A, FCRL6, FDXR, FKBP11, FLNA, FLT3LG, FOS, FOSB, FOSL2, FTL, GAPDH, GAPDHS, GBP2, GGA1, GIMAP4, GLIPR1, GNG2, GOLGB1, GOLIM4, GPR183, GRN, GSE1, GSTP1, GZMA, GZMB, GZMH, GZMM, H1-10, H2AZ1, H2AZ2, H4C3, HAVCR2, HECTD1, HELLS, HERC1, HES6, HEXIM1, HLA-DPA1, HLA-DPB1, HLA-DQB1, HLA-DRA, HLA-DRB1, HLA-DRB5, HMGB2, HMGN2, HNRNPH1, HSPB1, ICAM1, ID2, ID3, IER5, IFI27, IFI44L, IFITM1, IFITM10, IFITM3, IGF2R, IGFBP1, IGFBP2, IGFBP7, IKZF3, INTS6, IRF2BPL, IRF9, ISG15, ISG20, ITGA1, ITGAE, ITGAM, ITGAX, ITGB2, ITM2A, ITM2C, KDM6B, KIFC1, KIR2DL4, KIR3DL2, KLF2, KLF6, KLRB1, KLRD1, KLRF1, KPNA2, KRT81, KSR1, LAMA4, LAYN, LBH, LDLR, LDLRAD4, LDLRAP1, LEF1, LGALS3, LGMN, LILRB1, LIM2, LIMD2, LTC4S, LYST, LYZ, MAFF, MAP3K8, MATK, MCM5, MCM7, MDM2, METRNL, MIDEAS, MKI67, MS4A6A, MX1, MYADM, MYL9, MYO1F, MYO9B, N4BP2L2, NCOR2, NCR3, NFKB1, NFKBIA, NFKBIZ, NINJ1, NR4A1, NR4A2, NR4A3, NUMA1, NUSAP1, OAS1, OFD1, OSM, OXNAD1, PABPC4, PAQR6, PBXIP1, PCLAF, PCNA, PDE7A, PIK3CD, PIK3R1, PIK3R6, PIM2, PIM3, PLA2G6, PLAC8, PLAU, PLCH2, PLEKHF1, PLIN2, PLK2, PLPP1, PLTP, PMAIP1, POLR2B, PRDM1, PRF1, PRKD3, PRSS57, PTGDR, PTGER4, PTMS, PTPRE, PTTG1, PUM2, PYHIN1, R3HDM2, RAB37, RAB3GAP1, RAD21, RALGAPA1, RAMP1, RANBP2, RBM38, RC3H1, REL, RGS1, RGS16, RNASE1, RNF166, RNPEPL1, RPRML, RRM2, RSAD2, RUNX3, S100A13, S1PR4, SAT1, SATB1, SCX, SELENOM, SELENOP, SELL, SEMA4D, SERPINB9, SH2D1A, SLC15A4, SLC2A1, SLC35E1, SLC39A10, SLC44A1, SLC5A3, SLC7A6, SMC4, SMG1, SMIM24, SNAP47, SNRNP25, SOCS1, SOCS2, SOCS3, SOD2, SOX4, SPINK2, SPP1, SRGAP3, STAB1, STAT3, STING1, STMN1, SYNGR1, TACC1, TC2N, TENT4B, TIGIT, TIMP1, TIMP3, TK1, TLE1, TLE4, TMEM107, TNF, TNFAIP3, TNFRSF18, TNFRSF1A, TNFRSF1B, TNFRSF4, TNFSF14, TOP2A, TOPORS, TOX, TPX2, TSC22D3, TSPAN32, TUBA1B, TUBA1C, TUBB, TUBB4B, TXNIP, TYMS, UBE2C, UBE2F, UBE2S, VPS37B, VSIR, WASHC4, WDR26, XAF1, XCL1, XCL2, YES1, ZBP1, ZBTB43, ZBTB7A, ZC3H12A, ZEB2, ZFP36L2, ZMAT3, ZNF276, ZNF331, ZNF683, ZWINT

Column: 43032_2024_1653_MOESM4_ESM.xlsx-dNKall6orig_fdr01-dNK3_1; 43032_2024_1653_MOESM4_ESM.xlsx-dNKall6orig_fdr01_FC_rank-dNK3_1
Genes (355): ABCB1, ABHD15, ACP5, ACY3, ADAM28, ADAMTS1, ADGRG1, AHNAK, AK1, ALG13, ALOX5AP, ANXA1, AOAH, APOBEC3D, APOC2, ARHGEF1, ARID5B, ARL4A, ARL4C, ARRDC3, ATP1B3, ATP8A1, ATP8B4, B3GNT7, B4GALNT1, B4GALT1, BCL2, BCL2A1, BCO2, BEX2, BGLAP, BIN1, BTG1, BTG2, C12orf75, C16orf54, C1orf162, C1orf21, CAST, CCL3, CCL3L3, CCL4L2, CCL5, CCNH, CD160, CD2, CD44, CD48, CD52, CD55, CD59, CD69, CD7, CD79B, CD83, CDHR1, CDKN1A, CDKN1B, CEBPB, CEBPD, CEMIP2, CHD3, CHMP1B, CHST2, CLEC2D, CLIC3, CNOT6L, CORO1B, COTL1, COX6A2, COXFA4L3, CPNE7, CREM, CRTAM, CSF1, CST3, CTNNB1, CTSA, CTSW, CXCR4, CYBA, CYP26A1, DAPK2, DHRS3, DNAJB1, DPF3, DRAXIN, DTHD1, DUSP1, DUSP2, DUSP4, EGR1, EIF3B, EIF5A, EML4, ENTPD1, EPAS1, EPS8L2, FAM177A1, FAM43A, FCGR3A, FCMR, FKBP11, FLT3LG, FNBP1, FOSB, FOXO3, FRMD4B, GADD45A, GADD45B, GADD45G, GAPDH, GBP2, GBP5, GIMAP4, GIMAP7, GLIPR1, GNG2, GOLIM4, GPR171, GPR183, GPR65, GPR68, GRK6, GRN, GSE1, GSTP1, GYPC, GZMA, GZMB, GZMH, GZMK, GZMM, H1-10, H2AZ1, H4C3, HAVCR2, HELZ2, HERC1, HSP90AA1, HSPA5, HSPB1, ICAM2, ID2, ID3, IER2, IFITM3, IFNG, IFRD1, IGFBP2, IGFBP7, IKZF3, IL16, IL27RA, IRF2BP2, IRF2BPL, IRS2, ISG15, ISG20, ITGA1, ITGA4, ITGAE, ITGAM, ITGAX, ITGB2, ITM2A, ITM2C, JUN, JUNB, JUND, KDM2B, KDM6B, KIR2DL1, KIR2DL3, KIR2DL4, KIR3DL1, KLRB1, KLRC2, KLRD1, KLRF1, KRT86, KSR1, LBH, LCK, LDB2, LDLRAD4, LGALS1, LIM2, LIMD2, LPIN2, LTB, LTC4S, LUZP1, LY9, LYST, LYZ, MAPK13, MATK, MBD4, MCTP2, MDM2, MID1IP1, MT1X, MT2A, MX1, MYADM, MYC, MYO1F, N4BP2L2, NCALD, NCOR2, NCR3, NFATC2IP, NFE2L2, NFKBIA, NFKBID, NFKBIZ, NINJ1, NLRP1, NR4A1, NR4A2, NUCB2, OAS1, OGT, OTULIN, OXNAD1, PAQR6, PBXIP1, PDE4B, PFKFB3, PHLDA1, PIK3IP1, PIK3R1, PIK3R6, PIM1, PIM3, PLA2G6, PLAC8, PLCG2, PLEKHF1, PLIN2, PLPP1, PLSCR1, PMAIP1, PPFIA1, PPP1R15A, PREX1, PRF1, PRKAG2, PRKX, PRR7, PTGDR, PTMS, PTP4A1, PTPN22, PYHIN1, RAB37, RAB3GAP1, RASA2, RBM38, REL, RGCC, RGS1, RGS2, RHOB, RNF149, RNF166, RNPEPL1, RORA, RUNX3, S100A10, S100A6, SAMD9, SATB1, SCX, SELL, SEMA4D, SERPINB9, SERTAD1, SERTAD3, SH2D1A, SLAMF7, SLC15A4, SLC1A5, SLC2A1, SLC44A1, SLC44A2, SLC7A6, SLFN13, SNRNP25, SOCS1, SORL1, SPINK2, SPOCK2, SPP1, SPTSSB, SRGAP3, STAT1, STAT3, STING1, STK10, SYNE1, SYNGR1, TACC1, TAGAP, TARS3, TBC1D20, TBX21, TCF7, TGIF1, TIAM1, TIGIT, TIMP1, TIPARP, TLE1, TLE4, TNFAIP3, TNFAIP8, TNFRSF18, TNFRSF1A, TNFRSF1B, TNFRSF4, TNFSF14, TOX, TPM1, TRAF5, TRAT1, TRIM22, TSPYL1, TSPYL2, TUBA1A, TUBA1B, TUBA4A, TXNIP, TYMS, UBE2F, VPS37B, VSIR, WDFY2, WIPF3, XCL1, XCL2, YES1, YPEL5, ZBTB16, ZBTB38, ZBTB7A, ZC3H12A, ZEB2, ZFHX3, ZFP36, ZFP36L1, ZFP36L2, ZMAT3, ZNF331

Column: 43032_2024_1653_MOESM4_ESM.xlsx-dNKall6orig_fdr01-dNKp_1; 43032_2024_1653_MOESM4_ESM.xlsx-dNKall6orig_fdr01_FC_rank-dNKp_1
Genes (321): ACP5, ACTG1, ACY3, ADAM17, ADAM8, ADCY3, AIF1, ALOX5AP, ANKRD27, ANKRD36, ANXA1, AOAH, APOBEC3D, APOBR, APOD, APOL2, APPL1, AREG, ARHGAP11B, ARHGAP33, ARL4C, ARL6IP1, ASPM, ATAD2, ATF3, ATP1B1, ATP1B3, ATP6V0A2, AURKB, BCL2A1, BIRC5, BTG1, BTG2, C12orf75, C1QA, C1QB, C1QC, C1orf162, C1orf21, C21orf58, CASP3, CCDC137, CCDC14, CCL2, CCL3L3, CCL5, CCNB1, CCNB2, CCNG2, CD14, CD2, CD27, CD44, CD52, CD59, CD69, CD7, CD74, CD83, CDC20, CDK1, CDKN3, CEBPB, CENPA, CENPF, CENPM, CFD, CHD3, CHST2, CKS1B, CKS2, CLEC2D, CLIC3, CLSPN, CMC1, COTL1, COXFA4L3, CRIP1, CTSA, CTSB, CWF19L2, CYB5D2, DDIT4, DENND3, DLG1, DNAJB1, DNMT1, DPF3, DTHD1, DUSP1, DUSP2, DUT, EEIG2, EIF5A, ELF2, ELMOD2, ENOSF1, ENTPD1, EPAS1, FCRL6, FDXR, FKBP11, FLNA, FOS, FOSB, FOXP1, FTL, GADD45A, GALC, GAPDH, GBP1, GBP2, GBP4, GIMAP4, GIMAP7, GLIPR1, GNG2, GNL3, GPR183, GRK6, GSE1, GSTP1, GTSE1, GZMB, GZMM, H1-10, H1-3, H1-4, H2AC20, H2AZ1, H2AZ2, H2BC9, H4C3, HELLS, HERC1, HES6, HLA-DQB1, HMGB2, HMGN2, HMMR, HNRNPH1, HPGD, HSP90AA1, HSPB1, HSPH1, ID2, IER2, IER5, IFI44L, IFI6, IFRD1, IGFBP7, IKZF3, IL32, INSIG1, ISG15, ISG20, ISG20L2, ITGAE, ITGAX, ITGB2, ITGB5, ITM2A, JADE1, JUNB, JUND, KAT6A, KHDC4, KIFC1, KLF4, KLRB1, KLRC2, KLRD1, KPNA2, KRT81, KRT86, KSR1, LDLR, LGALS1, LRIF1, LTC4S, LUM, MAFF, MAP3K8, MATK, MBD4, MCM3, MCM5, MCM7, MDM2, MED29, MFGE8, MIDEAS, MKI67, MS4A6A, MSH3, MT1X, MYBL1, MYC, MYL9, MYO1F, MYO9B, N4BP2L2, NCR3, NF1, NFATC2IP, NFKB1, NFKBID, NINJ1, NR4A2, NSD1, NUCB2, NUMA1, NUPR1, NUSAP1, OTULIN, P3H1, PABPC4, PBXIP1, PCLAF, PCNA, PDLIM1, PHTF1, PIF1, PIK3IP1, PIK3R1, PIM3, PLCH2, PLEKHF1, PLK1, PLSCR1, PLTP, POLK, POLR2A, PPFIA1, PRDM1, PRF1, PRKD3, PRSS57, PTMS, PTP4A1, PTTG1, PUM2, RAD21, RC3H1, REL, RFX5, RNASE1, RNF139, RNF168, RPS6KA5, RRM2, S100A10, S100A6, S100A8, S100A9, S1PR4, SAFB2, SEL1L, SELENOP, SERPINB9, SERPINE2, SLC2A1, SLC2A3, SLC5A3, SLFN13, SMC4, SMG1, SMIM24, SNRNP200, SNRNP25, SOD2, SOX4, SPC25, SPIDR, SPRY1, SPTSSB, STAB1, STAT1, STMN1, SUGP2, SYNC, TBC1D31, TGS1, TIMP3, TK1, TMEM107, TMEM14C, TMEM181, TNF, TNFRSF18, TNFRSF4, TOP2A, TOX, TPM1, TPX2, TRIM56, TSC22D3, TUBA1A, TUBA1B, TUBA1C, TUBB, TUBB4B, TXNIP, TYMS, UBE2C, UBE2S, UBR1, WDR74, XAF1, XCL1, YME1L1, YPEL5, ZBTB10, ZBTB43, ZBTB7A, ZFP36, ZFP36L2, ZNF274, ZNF331, ZWINT

Column: 43032_2024_1653_MOESM4_ESM.xlsx-dNKall6orig_fdr01-dNK_MAF_1; 43032_2024_1653_MOESM4_ESM.xlsx-dNKall6orig_fdr01_FC_rank-dNK_MAF_1
Genes (128): AIF1, APOC1, APOE, ARRDC3, ATF3, BASP1, BIN1, C1QA, C1QB, C1QC, CCL2, CCL3L3, CCL4L2, CD14, CD74, CD83, CD93, CDKN1A, CEBPB, CEBPD, CERCAM, CFD, CMC1, COLEC12, CST3, CTSB, CTSL, CXCL8, CYBA, DNAJB1, DUSP1, DUSP6, EGR1, EPHX1, F13A1, FCGBP, FCGR1A, FCGR2A, FCGR3A, FRMD4B, FTL, GADD45B, GPNMB, GPR183, GPR34, GRN, HAMP, HERC1, HES1, HLA-DPA1, HLA-DPB1, HLA-DQB1, HLA-DRA, HLA-DRB1, HLA-DRB5, HSPA1A, HSPA1B, HSPA6, HSPB1, IER5, IFI30, IFIT1, IFITM1, IGF1, IGFBP4, IGSF6, IRF2BP2, JUN, JUND, KCTD12, KLF2, KLF4, KLF6, KLRB1, KLRD1, LGALS3BP, LGMN, LILRB1, LPAR6, LY96, MAF, MAFB, MARCKS, MEF2C, METRNL, MNDA, MS4A4A, MS4A6A, MS4A7, MSR1, NINJ1, NUPR1, PHACTR1, PLAU, PLTP, POU2F2, PRF1, PTAFR, PTCH2, PTMS, PTPRJ, RGS2, RHOB, RNASE1, S100A9, SAT1, SELENOP, SERPINA1, SERPING1, SLC40A1, SOCS3, SOD2, SOX4, SPP1, STAB1, TCEAL4, TCF4, TNF, TNFRSF1A, TSPAN33, TTYH3, VMO1, VSIG4, WDR26, XCL1, XCL2, ZEB2, ZFP36L1

Column: 43032_2024_1653_MOESM4_ESM.xlsx-dNKall6orig_fdr01-NRF2F2_1; 43032_2024_1653_MOESM4_ESM.xlsx-dNKall6orig_fdr01_FC_rank-NRF2F2_1
Genes (98): ACTA2, ADGRE5, AIF1, APOD, ARID5B, BASP1, C11orf96, C1QA, C1QB, C1QC, C1R, C1S, CALD1, CCL3, CCL3L3, CCN1, CCN2, CD14, CD69, CD74, CFD, COL1A1, COL6A1, COL6A2, CPXM1, CRYAB, CST3, CXCL8, CXCR4, DCN, DEPP1, DKK1, DUSP1, DUSP2, FBLN1, FOS, FOSB, FTL, HLA-DPA1, HLA-DPB1, HLA-DRA, HLA-DRB1, HSPB1, IFI27, IFITM3, IGF2, IGFBP1, IGFBP3, IGFBP4, IGFBP5, IGFBP6, IGFBP7, LGALS3, LGALS3BP, LUM, MAFF, MARCKS, MDK, MFGE8, MGP, MYC, MYL9, NUPR1, OSR2, PCOLCE, PDLIM1, PLPP1, PMAIP1, PRSS23, PTGDS, RAMP1, RBP1, RNASE1, S100A13, S100A6, SELENOM, SERPINF1, SERPING1, SERPINH1, SOCS3, SPARCL1, SPON2, SPP1, TAGLN, TCEAL4, TGM2, TIMP1, TIMP3, TMEM45A, TNFAIP3, TPM1, TPM2, TSC22D3, TSPAN3, TUBA1A, ULK4, VCAN, ZFP36L2

Column: 43032_2024_1653_MOESM4_ESM.xlsx-dNKall6orig_fdr01_FC_rank_posit-dNK1_1
Genes (192): ACOXL, ACP5, ACY3, ADAM8, AK1, AKAP5, AKNA, APOBEC3C, APOBR, ARG2, ARHGEF1, ATAD3B, ATG2A, ATP1B3, B3GNT7, B4GALNT1, B4GALT1, BGLAP, BIRC3, C1orf56, CCND2, CD3D, CD52, CD55, CD59, CDC42SE1, CDKN1A, CEBPD, CERCAM, CHD1, CHST2, CLIC3, CMIP, CNOT2, COTL1, COXFA4L3, CREM, CSF1, CTNNB1, CTSL, CTSW, CYP26A1, DAPK2, DMKN, DPF3, DRAXIN, EGLN3, EIF3B, EIF5A, ENTPD1, EPAS1, FDXR, FKBP11, FLNA, FN1, FOSL2, FTL, GAPDH, GAPDHS, GBP4, GGA1, GOLGA8A, GOLGB1, GOLIM4, GRN, GSE1, GSTM2, GSTP1, GZMA, HAVCR2, HECTD1, HELZ2, HERC1, HERPUD1, HEXIM1, HIC1, HSPB1, ICAM1, ID3, IER5, IFITM10, IGF2R, IGFBP7, IL32, INTS6, IRF2BPL, ITGA1, ITGAX, ITGB7, ITM2A, JADE1, KDM4B, KDM5B, KDM6B, KIR2DL1, KIR2DL3, KIR3DL1, KIR3DL2, KLRC2, KSR1, LAMA4, LAYN, LGALS1, LILRB1, LIM2, LYZ, MBD4, MDM2, METRNL, MIDEAS, MLLT6, NCALD, NCOR2, NCR3, NEIL1, NFKB1, NINJ1, NR4A1, NR4A2, NR4A3, NUFIP2, OGT, OSM, OTULIN, PABPC4, PHLDA1, PIK3CD, PIK3R6, PIM2, PLK2, PLPP1, POLR2A, POLR2B, PPP1R16A, PRDM1, PRF1, PRKD3, PRKX, PRSS57, PTMS, PTP4A1, PTPRE, R3HDM2, RAB3GAP1, RALGAPA1, RAMP1, RANBP2, REL, RGPD5, RGS1, RGS16, RHOB, RNPEPL1, RPRML, RUNX3, S100A13, SCX, SEMA4D, SERPINB9, SLA, SLC15A4, SLC2A1, SLC35E1, SLC7A6, SLFN13, SMIM24, SNAP47, SNRNP200, SOCS2, SOCS3, SORL1, SPINK2, SPRY1, SPTSSB, SRGAP3, STAT3, SYNGR1, TBC1D20, TENT4B, TIAM1, TLE1, TNFAIP3, TNFRSF18, TRAF5, UBE2F, WDFY2, WDR26, ZBTB38, ZBTB43, ZBTB7A, ZFHX3, ZMAT3

Column: 43032_2024_1653_MOESM4_ESM.xlsx-dNKall6orig_fdr01_FC_rank_posit-dNK2_1
Genes (98): AHNAK, ANXA1, APBA2, AREG, ASPH, ATP1B1, BCO2, C16orf54, C1orf162, CCL4L2, CD2, CD27, CD44, CD48, CD7, CD8A, CDHR1, CITED2, CLU, COX6A2, CRTAM, CTSA, DTHD1, DUSP1, DZIP3, FCRL6, FLT3LG, FOS, FOSB, GBP2, GZMB, GZMH, GZMM, ID2, IFI44L, IFITM1, IFITM3, IGFBP2, IRF9, ISG15, ISG20, ITGAM, ITGAX, ITGB2, KIR2DL4, KLF2, KLF6, KLRB1, KLRD1, KLRF1, KRT81, LDLRAP1, LEF1, MAFF, MAP3K8, MATK, MX1, MYADM, MYO1F, N4BP2L2, OAS1, OFD1, OXNAD1, PAQR6, PBXIP1, PIK3R1, PLA2G6, PLCH2, PTGDR, PTGER4, PUM2, RAB37, RSAD2, SATB1, SELENOM, SELL, SLC39A10, SLC44A1, SNRNP25, SOCS1, STING1, TACC1, TC2N, TMEM107, TNF, TNFRSF4, TNFSF14, TSC22D3, TSPAN32, TXNIP, VSIR, XAF1, XCL1, XCL2, ZBP1, ZFP36L2, ZNF276, ZNF683

Column: 43032_2024_1653_MOESM4_ESM.xlsx-dNKall6orig_fdr01_FC_rank_posit-dNK3_1
Genes (211): ABCB1, ABHD15, ADAM28, ADGRG1, ALG13, ALOX5AP, AOAH, ARID5B, ARL4A, ARL4C, ARRDC3, ATP1B3, ATP8A1, BCL2, BCL2A1, BEX2, BIN1, BTG1, BTG2, C12orf75, C16orf54, C1orf21, CCL3, CCL3L3, CCL4L2, CCL5, CCNH, CD160, CD44, CD48, CD69, CD79B, CD83, CDKN1B, CEBPB, CEBPD, CEMIP2, CHMP1B, CLEC2D, CLIC3, CNOT6L, CPNE7, CREM, CRTAM, CXCR4, CYBA, DHRS3, DNAJB1, DUSP1, DUSP2, DUSP4, EML4, EPS8L2, FAM177A1, FAM43A, FCGR3A, FCMR, FKBP11, FLT3LG, FNBP1, FOSB, FOXO3, FRMD4B, GADD45B, GADD45G, GBP2, GBP5, GIMAP4, GIMAP7, GLIPR1, GNG2, GPR171, GPR183, GPR65, GPR68, GRK6, GYPC, GZMK, GZMM, H1-10, HELZ2, HSP90AA1, HSPA5, ICAM2, IER2, IFNG, IFRD1, IKZF3, IL16, IL27RA, IRF2BP2, IRS2, ISG15, ISG20, ITGA4, ITGAE, ITGB2, ITM2C, JUN, JUNB, JUND, KDM2B, KDM6B, KLRB1, KLRD1, KLRF1, KRT86, LBH, LCK, LDB2, LDLRAD4, LIMD2, LPIN2, LTB, LUZP1, LY9, LYST, MAPK13, MATK, MID1IP1, MT2A, MX1, MYADM, MYC, MYO1F, N4BP2L2, NCOR2, NCR3, NFE2L2, NFKBIA, NFKBID, NFKBIZ, NINJ1, NLRP1, NR4A1, OAS1, OTULIN, OXNAD1, PDE4B, PFKFB3, PIK3IP1, PIK3R1, PIM1, PIM3, PLAC8, PLCG2, PLEKHF1, PLIN2, PLSCR1, PMAIP1, PPP1R15A, PREX1, PRKAG2, PRR7, PTGDR, PTP4A1, PTPN22, PYHIN1, RAB37, RBM38, REL, RGCC, RGS1, RGS2, RNF149, RNF166, RORA, S100A10, SAMD9, SATB1, SERTAD1, SERTAD3, SH2D1A, SLAMF7, SLC15A4, SLC44A2, SPOCK2, STAT1, STK10, SYNE1, TAGAP, TBX21, TCF7, TGIF1, TIGIT, TIPARP, TLE4, TNFAIP3, TNFAIP8, TNFRSF1A, TNFRSF1B, TNFSF14, TOX, TRAT1, TRIM22, TSPYL1, TSPYL2, TUBA1A, TUBA4A, TXNIP, VPS37B, VSIR, WIPF3, YES1, YPEL5, ZBTB16, ZC3H12A, ZEB2, ZFP36, ZFP36L1, ZNF331

Column: 43032_2024_1653_MOESM4_ESM.xlsx-dNKall6orig_fdr01_FC_rank_posit-dNKp_1
Genes (97): ACTG1, ACY3, ADCY3, AIF1, ARHGAP11B, ARHGAP33, ARL6IP1, ASPM, ATAD2, ATF3, AURKB, BIRC5, C12orf75, C21orf58, CCNB1, CCNB2, CD59, CD74, CDC20, CDK1, CDKN3, CENPA, CENPF, CENPM, CKS1B, CKS2, CLEC2D, CLSPN, COTL1, CRIP1, DNAJB1, DNMT1, DUT, EIF5A, ENTPD1, FDXR, FLNA, GADD45A, GAPDH, GSTP1, GTSE1, H1-10, H1-3, H2AC20, H2AZ1, H2AZ2, H2BC9, H4C3, HELLS, HES6, HMGB2, HMGN2, HMMR, HNRNPH1, HSP90AA1, IGFBP7, ITGAE, ITM2A, KIFC1, KPNA2, LDLR, LGALS1, LTC4S, MCM3, MCM5, MCM7, MKI67, NUCB2, NUSAP1, PCLAF, PCNA, PDLIM1, PIF1, PLK1, PTMS, PTTG1, RAD21, RRM2, S100A10, S1PR4, SMC4, SMG1, SNRNP25, SPC25, STMN1, TK1, TOP2A, TOX, TPX2, TUBA1B, TUBA1C, TUBB, TUBB4B, TYMS, UBE2C, UBE2S, ZWINT

Column: 43032_2024_1653_MOESM4_ESM.xlsx-dNKall6orig_fdr01_FC_rank_posit-dNK_MAF_1
Genes (114): AIF1, APOC1, APOE, ARRDC3, BASP1, BIN1, C1QA, C1QB, C1QC, CCL2, CCL3L3, CCL4L2, CD14, CD74, CD83, CD93, CDKN1A, CEBPB, CEBPD, CFD, COLEC12, CST3, CTSB, CTSL, CXCL8, CYBA, DNAJB1, DUSP1, DUSP6, EGR1, EPHX1, F13A1, FCGBP, FCGR1A, FCGR2A, FCGR3A, FRMD4B, FTL, GADD45B, GPNMB, GPR183, GPR34, GRN, HAMP, HERC1, HES1, HLA-DPA1, HLA-DPB1, HLA-DQB1, HLA-DRA, HLA-DRB1, HLA-DRB5, HSPA1A, HSPA1B, HSPA6, HSPB1, IER5, IFI30, IFIT1, IGF1, IGFBP4, IGSF6, IRF2BP2, JUN, JUND, KCTD12, KLF2, KLF4, KLF6, LGALS3BP, LGMN, LPAR6, LY96, MAF, MAFB, MARCKS, MEF2C, METRNL, MNDA, MS4A4A, MS4A6A, MS4A7, MSR1, NINJ1, NUPR1, PHACTR1, PLAU, PLTP, POU2F2, PTAFR, PTMS, PTPRJ, RGS2, RHOB, RNASE1, S100A9, SAT1, SELENOP, SERPINA1, SERPING1, SLC40A1, SOCS3, SOD2, SOX4, SPP1, STAB1, TCF4, TNFRSF1A, TSPAN33, TTYH3, VMO1, VSIG4, ZEB2, ZFP36L1

Column: 43032_2024_1653_MOESM4_ESM.xlsx-dNKall6orig_fdr01_FC_rank_posit-NRF2F2_1
Genes (68): ACTA2, APOD, ARID5B, BASP1, C11orf96, C1R, C1S, CALD1, CCN1, CCN2, CFD, COL1A1, COL6A1, COL6A2, CPXM1, CRYAB, CST3, DCN, DEPP1, DKK1, FBLN1, HSPB1, IFI27, IFITM3, IGF2, IGFBP1, IGFBP3, IGFBP4, IGFBP5, IGFBP6, IGFBP7, LGALS3, LGALS3BP, LUM, MARCKS, MDK, MFGE8, MGP, MYL9, NUPR1, OSR2, PCOLCE, PDLIM1, PLPP1, PRSS23, PTGDS, RAMP1, RBP1, S100A13, S100A6, SELENOM, SERPINF1, SERPING1, SERPINH1, SOCS3, SPARCL1, SPON2, TAGLN, TCEAL4, TGM2, TIMP1, TIMP3, TMEM45A, TPM1, TPM2, TUBA1A, ULK4, VCAN

Column: 43032_2024_1653_MOESM7_ESM.xlsx-disease_lists_intersect_dS-Tong2018_EOP_UP
Genes (32): ACTG2, ANGPTL1, APOD, CILP, CPB1, CST3, CXCL12, CYP1B1, EBF1, ELN, FST, GLB1L2, HOXA10, ID4, KRT81, LDB2, MOXD1, NR2F1, OLFML3, PCDH18, PCOLCE, PILRA, RAB13, RAMP2, S1PR3, SERPINF1, ST6GALNAC5, TNXB, TRPC4, TSHZ2, ULK4, VCAM1

Column: 43032_2024_1653_MOESM7_ESM.xlsx-disease_lists_intersect_dS-Tong2018_EOP_DOWN
Genes (54): ABI3BP, ADM, AVPI1, BNIP3, C1QTNF6, CHST7, CITED2, COXFA4L2, CST2, CTSL, DIO2, EDNRB, ERRFI1, F2R, FGF2, FHL2, FLT1, FN1, GADD45B, GADD45G, GGT5, GNAI1, GPRC5A, HPGD, IGFBP3, IL1R2, INSR, ISM2, KRT19, LGALS1, LOX, LRPAP1, LRRC32, LY6E, MME, NOTUM, NUPR1, P4HA2, PAPPA2, PIM1, PLOD1, PTGDS, PTN, RGCC, S100P, SLC2A1, SLC2A3, SMOX, SPOCK1, TBX3, TCIM, TSKU, VWA1, WNT5A

Column: 43032_2024_1653_MOESM7_ESM.xlsx-disease_lists_intersect_dS-Tong2018_LOP_UP
Genes (52): ACTA2, ACTG2, ANGPTL1, BGN, CCDC80, CDH13, CLEC11A, CNN1, CNN3, COL1A2, COL6A2, CST3, CXCL12, CXCL13, CYP1B1, EBF1, ELN, FSTL1, GLB1L2, GLIPR1, HPGD, HTRA1, IGF1, LDB2, MFAP5, MGP, MOXD1, MYH11, MYLK, MYOCD, NR2F1, NREP, OLFML3, PAEP, PALLD, PCDH18, PCOLCE, PDGFD, PLA2G2A, PPP1R14A, PROCR, PTN, RAB13, RAMP2, S1PR3, SERPINF1, SFRP4, SOD3, ST6GALNAC5, TAGLN, VAMP5, VCAM1

Column: 43032_2024_1653_MOESM7_ESM.xlsx-disease_lists_intersect_dS-Tong2018_LOP_DOWN
Genes (99): ABI3BP, ADAMTS2, ADM, ADRA2C, AHNAK2, ALDH1A2, APOO, ATOH8, AVPI1, AXL, BASP1, BNIP3, C1QTNF1, C1QTNF6, CAB39L, CFH, CHST2, CHST7, CLMP, COXFA4L2, CRISPLD2, CST2, CTSK, DCN, DNAJB9, ECM1, EMILIN2, EPDR1, F2R, F3, FAM89A, FERMT2, FGF2, GADD45G, GGT5, GJA1, GLRX, GNAI1, GREB1, HES4, HILPDA, HTR2B, IGFBP3, IGFBP4, IL1R2, IL33R, INSR, IRS2, ITGB8, LGALS1, LGALS3, LGR4, LOX, LRPAP1, LUM, LY6E, MAOB, MAP1B, MME, MMP2, MRPS6, NDP, NUPR1, P4HA2, PDLIM4, PEMT, PODNL1, PRLR, PRR15, PRUNE2, RAB18, RAB31, RASGRP2, RETREG1, RGCC, RHOB, RORB, SAMD11, SLC2A1, SLC2A3, SLC6A8, SLC7A8, SMOX, SPOCK1, SPSB1, ST3GAL5, STRA6, TBX3, THY1, TNFAIP2, TPST1, TRMT44, TSKU, VASN, VWA1, WDR86, WNT5A, WT1, ZNF516

Column: 43032_2024_1653_MOESM7_ESM.xlsx-disease_lists_intersect_dS-Garrido2021_PPmenstrual_UP
Genes (6): FGF7, IL6ST, MGLL, PLEKHH2, SLIT3, ZEB1

Column: 43032_2024_1653_MOESM7_ESM.xlsx-disease_lists_intersect_dS-Garrido2021_PPmenstrual_DOWN
Genes (27): BGN, CCL2, CCN1, CCN2, CRLF1, DBN1, EVA1B, FJX1, H2AZ1, IL6, KLF10, MARCKSL1, MDK, MEST, MMP11, NFKBIA, NREP, PAMR1, PGRMC1, PRL, RAB34, RCN1, SFRP4, TCEAL7, THY1, TNFRSF12A, WNT5A

Column: 43032_2024_1653_MOESM7_ESM.xlsx-dS_signif_intersect_targets-Tong2018_LOP_DOWN_vs_PRDM1
Genes (20): ABI3BP, AXL, CLMP, DCN, GADD45G, GJA1, GNAI1, GREB1, HTR2B, IRS2, ITGB8, LOX, MAP1B, MRPS6, PRLR, RORB, TBX3, WNT5A, WT1, ZNF516

Column: 43032_2024_1653_MOESM7_ESM.xlsx-dS_signif_intersect_targets-Tong2018_LOP_DOWN_vs_FOXP1
Genes (24): AXL, BASP1, BNIP3, C1QTNF1, CFH, CRISPLD2, F2R, F3, FERMT2, GJA1, GNAI1, IGFBP3, INSR, IRS2, ITGB8, LUM, MAP1B, MMP2, NUPR1, PRLR, RORB, SLC6A8, TBX3, ZNF516

Column: 43032_2024_1653_MOESM7_ESM.xlsx-dS_signif_intersect_targets-10_elements_included_exclusively_in_prdm1
Genes (10): ABI3BP, CLMP, DCN, GADD45G, GREB1, HTR2B, LOX, MRPS6, WNT5A, WT1

Column: 43032_2024_1653_MOESM7_ESM.xlsx-dS_signif_intersect_targets-10_common_elements_in_prdm1_and_foxp1
Genes (10): AXL, GJA1, GNAI1, IRS2, ITGB8, MAP1B, PRLR, RORB, TBX3, ZNF516

Column: 43032_2024_1653_MOESM7_ESM.xlsx-dS_signif_intersect_targets-14_elements_included_exclusively_in_foxp1
Genes (14): BASP1, BNIP3, C1QTNF1, CFH, CRISPLD2, F2R, F3, FERMT2, IGFBP3, INSR, LUM, MMP2, NUPR1, SLC6A8

Column: 43032_2024_1653_MOESM7_ESM.xlsx-dS_signif_intersect_targets-dS_PRDM1_FOXP1_LOP_DOWN
Genes (34): ABI3BP, AXL, BASP1, BNIP3, C1QTNF1, CFH, CLMP, CRISPLD2, DCN, F2R, F3, FERMT2, GADD45G, GJA1, GNAI1, GREB1, HTR2B, IGFBP3, INSR, IRS2, ITGB8, LOX, LUM, MAP1B, MMP2, MRPS6, NUPR1, PRLR, RORB, SLC6A8, TBX3, WNT5A, WT1, ZNF516

Column: 43032_2024_1653_MOESM7_ESM.xlsx-B_disease_lists_intersect_dNK-Li2020_UP_missed_abortion
Genes (114): ABCA5, ADA2, ADAM28, ADGRE2, ALG13, ANKH, ANKRD27, ARHGAP26, ASXL2, ATXN7, CABP4, CCDC141, CCL1, CCL22, CCR7, CCR8, CD44, CD83, CEP192, CRTAM, CSF2RB, CXCL10, CXCL9, DAPP1, DENND5A, DOCK5, DOCK9, DYSF, EGR2, EPHA1, ERCC6, EREG, F2RL2, FCGR3B, FKBP5, GALNT3, GBP2, GBP4, GPD1L, GPR152, GPR183, HIVEP3, HKDC1, IFIT2, IL12B, IL1B, IL2RA, KIAA1671, KLHL6, KMT2C, KY, LCOR, LEF1, LRCH3, LY75, MAP3K5, MBOAT1, MGAT5, MNDA, MX1, MX2, MYO9A, NFATC2, NIPAL2, NLRC3, NLRP1, NOL4L, NT5DC3, OR2Z1, OTULINL, P2RX7, P2RY13, PARP8, PARP9, PATJ, PDE4DIP, PIK3AP1, PLA2G6, PLBD1, PLXNC1, PPP2R2B, PSG2, RASA2, RNF144B, RNF217, RSAD2, SAMD12, SAMD9L, SCIMP, SEMA4A, SGK1, SLC9A9, SPIRE1, STARD9, SYNE1, TAGAP, TIAM2, TMEM154, TNFRSF9, TNFSF15, TPCN2, TRAM2, TRANK1, TRIM66, TTC39B, TTN, USP53, UTRN, VPS13D, WDFY4, WIPF3, XYLT1, ZNF587B, ZNFX1

Column: 43032_2024_1653_MOESM7_ESM.xlsx-B_disease_lists_intersect_dNK-Li2020_DOWN_missed_abortion
Genes (101): AJUBA, APCDD1, ARHGEF17, ARVCF, ASS1, B4GALNT1, BACE2, C1R, C1S, CACNB3, CAPN3, CCDC80, CD200R1, CDC42EP4, CDR2L, CERCAM, CIMAP1C, CLEC18B, COL1A1, COL1A2, COL3A1, COL4A1, COL4A2, CRYM, CSPG4, CTTN, CXCL13, CYP26A1, DKK1, DNAJB5, EFNB1, EGLN3, ENC1, ENO2, EPB41L4A, FBLN2, FLRT2, FOXP2, FSTL1, GAPDHS, GGT7, GJA1, GZMK, HAS2, HBE1, HBG2, HBZ, HHIP, HSD3B7, ISLR, ITGB8, KIF1A, LAMA4, LAPTM4B, LAYN, LIM2, LMCD1, MASP1, MMP26, MORN4, NEO1, NFATC4, NID1, NLGN2, NPAS3, NR2F2, OSR2, P3H3, PAFAH1B3, PCBP4, PCOLCE, PLA2G2A, PLPP3, PROX1, PRR19, PRSS57, PTGDS, PTK7, QRFPR, RAMP1, RIMS3, RPRM, RPS6KL1, SDSL, SEMA5A, SERINC2, SETBP1, SLC16A2, SMOX, SPARC, SPARCL1, SPINK2, STRA6, TCEAL9, THY1, TSPAN15, TUB, WNT10B, WNT3, WNT5A, ZC3H12C

Column: 43032_2024_1653_MOESM7_ESM.xlsx-B_disease_lists_intersect_dNK-Chen2021_URPL_enrichedCluster
Genes (7): CTSA, GZMB, KRT81, KRT86, SNRNP25, XCL1, XCL2

Column: 43032_2024_1653_MOESM7_ESM.xlsx-B_disease_lists_intersect_dNK-Chen2021_URPL_underpresCluster
Genes (15): CCND2, CD59, CSF1, CTSW, GAPDH, GNLY, GZMA, HSPB1, ID3, IGFBP7, KIR2DL3, RGS1, SPINK2, SYNGR1, UBE2F

Column: 43032_2024_1653_MOESM7_ESM.xlsx-B_disease_lists_intersect_dNK-Tong2018_EOP_UP
Genes (39): AFAP1L2, APOBEC3G, CD2, CD247, CD3E, CD52, CD7, CD96, CDHR1, CORO1A, CXCR3, DOK2, EOMES, FLI1, GIMAP1, GIMAP6, GIMAP7, GZMM, HOPX, ITGAD, ITGAX, ITM2A, KLRB1, KRT81, MATK, NKG7, PTPN7, SAMD3, SASH3, SH2D1B, SLFN13, SRGAP3, TC2N, TESC, TMIGD2, TNFSF14, TTN, TXK, ZAP70

Column: 43032_2024_1653_MOESM7_ESM.xlsx-B_disease_lists_intersect_dNK-Tong2018_EOP_DOWN
Genes (15): ADAM8, ARRDC3, CLIC3, COL17A1, DDIT4, ERRFI1, GATA3, HPGD, ISG15, LBH, LY6E, PLAC8, SLC16A3, SLC2A3, TNFSF10

Column: 43032_2024_1653_MOESM7_ESM.xlsx-B_disease_lists_intersect_dNK-Tong2018_LOP_UP
Genes (30): ARHGDIB, CCL5, CD160, CD2, CD3E, CD52, COTL1, CYFIP2, EOMES, FLI1, GIMAP7, GZMH, GZMM, HMGN3, HPGD, IDH2, IL2RB, ISG20, ITM2C, MYH14, NIBAN1, PECAM1, PTX3, SAMD3, TC2N, TESC, TFCP2L1, TTN, VAMP8, ZAP70

Column: 43032_2024_1653_MOESM7_ESM.xlsx-B_disease_lists_intersect_dNK-Tong2018_LOP_DOWN
Genes (14): ADAM8, APOC2, ARRDC3, CD82, DDIT4, HES4, ISG15, ITGA1, LY6E, MRPS6, PDE4B, SLC16A3, SLC2A3, TNFAIP2

Column: 43032_2024_1653_MOESM7_ESM.xlsx-B_disease_lists_intersect_dNK-Garrido2021_PPmenstrual_DOWN
Genes (25): BIRC5, CCNB1, CD8A, CDC20, CENPW, DLGAP5, DUSP2, EGR2, H2AX, H2AZ1, H2BC9, HES6, LMNB1, PCLAF, PCNA, PTTG1, TACC3, TNF, TNFAIP3, TPX2, TROAP, TYMS, UBE2C, UBE2S, ZWINT

Column: 43032_2024_1653_MOESM7_ESM.xlsx-dNK_signif_intersect_targets-Li2020_DOWN_102_missed_abortion_vs_FOXP2
Genes (5): EGLN3, FOXP2, LAMA4, LAYN, SPARC

Column: 43032_2024_1653_MOESM7_ESM.xlsx-dNK_signif_intersect_targets-Li2020_UP_136_missed_abortion_vs_IRF7
Genes (15): CD44, CRTAM, CXCL10, GBP2, GPD1L, MX1, MX2, P2RX7, PARP9, PPP2R2B, RNF217, RSAD2, SAMD9L, TTC39B, UTRN

Column: 43032_2024_1653_MOESM7_ESM.xlsx-dNK_signif_intersect_targets-Tong2018_EOP_UP_vs_IRF7
Genes (8): AFAP1L2, APOBEC3G, CD2, CD3E, CDHR1, MATK, SLFN13, TNFSF14

Column: 43032_2024_1653_MOESM7_ESM.xlsx-dNK_signif_intersect_targets-Tong2018_LOP_UP_vs_IRF7
Genes (7): CCL5, CD160, CD2, CD3E, GZMH, IDH2, ISG20

Column: 43032_2024_1653_MOESM7_ESM.xlsx-dNK_sigf_inters_targets_dotplot-dNK1_disorder_downregulated
Genes (8): CCND2, EGLN3, FOXP2, LAMA4, LAYN, SPARC, SYNGR1, UBE2F

Column: 43032_2024_1653_MOESM7_ESM.xlsx-dNK_sigf_inters_targets_dotplot-dNK3_disorder_upregulated; 43032_2024_1653_MOESM7_ESM.xlsx-dNK_sigf_inters_targets_dotplot-dNK3_disorder_upregulated_1
Genes (29): AFAP1L2, APOBEC3G, CCL5, CD160, CD2, CD3E, CD44, CDHR1, CRTAM, CXCL10, GBP2, GPD1L, GZMH, IDH2, ISG20, ITM2C, MATK, MX1, MX2, P2RX7, PARP9, PPP2R2B, RNF217, RSAD2, SAMD9L, SLFN13, TNFSF14, TTC39B, UTRN
